Paper: PMC8705212
Source: Rummagene, which extracts columns of genes from supplementary tables. Genes are given as human symbols even where the study used another organism, and not in the table's order.

Column: nanomaterials-11-03163.nxml--Symbol
Caption: involved in the metabolic reprogramming pathway in CPT-CEF treated cancer cells are listed in **Table 4**  A list of GSEA-enriched genes from campthotecin-CEF-treated colon cancer cells in the colon cancer metabolic reprogramming pathway. The genes were obtained and ranked by using GSEA with WikiPathway as the reference map. RMS, Ranked metric score; RES, Running enrichment scorePDHA1ACLYPPATFHMDH2PYCR2IDH2PGK1TIGARSLC2A1PFKLGOT2LDHAPYCR1GPIPSPHPKMPGAM1SHMT2RPIASLC16A3GARTENO1PAICS
Genes (24): ACLY, ENO1, FH, GART, GOT2, GPI, IDH2, LDHA, MDH2, PAICS, PDHA1, PFKL, PGAM1, PGK1, PKM, PPAT, PSPH, PYCR1, PYCR2, RPIA, SHMT2, SLC16A3, SLC2A1, TIGAR
